Paper: PMC8531869
Source: Rummagene, which extracts columns of genes from supplementary tables. Genes are given as human symbols even where the study used another organism, and not in the table's order.

Column: v1.xml-Table_8-Pathway
Genes (8): BDNF, DRD3, FKBP5, NPSR1, NPY, PDE1A, SHMT1, THBS2
